Paper: PMC9246974
Source: Rummagene, which extracts columns of genes from supplementary tables. Genes are given as human symbols even where the study used another organism, and not in the table's order.

Column: 41598_2022_Article_15385.nxml--Patient_ID
Caption: the presence of mtDNA variants in RRMS patients and healthy controls. The results (Table **5**)  LHON-related mtDNA mutations in RRMS patients and healthy controlsPatientsMT-ND1MT-CO1MT-ND3MT-ND5MT-CYB
Genes (11): MT-ATP6, MT-ATP8, MT-CO1, MT-CO3, MT-CYB, MT-ND1, MT-ND2, MT-ND4, MT-ND4L, MT-ND5, MT-ND6

Column: 41598_2022_Article_15385.nxml--Homoplasmy_heteroplasmy
Genes (11): CDKN2A, MT-ATP6, MT-CO1, MT-CO2, MT-CO3, MT-CYB, MT-ND1, MT-ND2, MT-ND3, MT-ND4, MT-ND5

Column: 41598_2022_Article_15385.nxml--Gene
Genes (5): MT-CO1, MT-CYB, MT-ND1, MT-ND3, MT-ND5
